Paper: PMC8894812
Gene lists read by software from the paper's tables and supplementary files (Rummagene). Names were converted to human gene symbols, whatever the organism studied; row order is not kept.

Column: fphar-13-835136.pdf-7-SLCO1B1
Genes (12): CYP2B6 CYP2C9 SLC28A2 SLCO1B3 SLCO3A1 SLCO1B1 CYP3A4 ABCC2 CYP3A5 CYP2C19 UGT1A1 ABCB1
